Paper: PMC10104878 (part 37 of 99)
Source: Rummagene, which extracts columns of genes from supplementary tables. Genes are given as human symbols even where the study used another organism, and not in the table's order.

Column: 41419_2023_5788_MOESM3_ESM.txt--Unnamed_156
Caption: on five independent GBM expression datasets for all the human TFs [33] (Supplementary Table **S2**)  Supplementary Table S2
Genes (765): EDA AKAP1 LHX5 CERS3 DHRS2 NXPH1 MED31 DEGS2 C17orf58 OSBPL7 SLC9A6 TBC1D10B PHOSPHO1 SLC4A7 CSF2 RBAK ZNF148 OCA2 C16orf86 SECISBP2 GRM1 PCDHGA1 ATP13A2 GALNT13 SNRPA1 FCRL2 TACC2 ZNF471 PDCD2L SACK1D CCL24 ZNF562 CCN4 CDC14A PAK2 CABP5 GTSE1 CD2 PALS1 MXD4 CTPS2 UROS PIWIL1 YWHAG DUX1 DNAJC8 TMEM151B ABCB7 SDK2 PDE8A ZNF410 GPR32 JRK MTHFD2L PFN2 ATN1 TRMT61B CLDN4 TMEM130 RACK1 PLAT TGFB1I1 GJD3 MRPL18 VPS45 UNC13C KIAA1755 CZIB CRYGB ZNF580 ARMC5 SLC6A7 ADGRG3 PSME1 IFIT5 TARDBP INTS2 SSBP1 PLAU GRIK1 SPX APOOL SCAF11 SPATS1 TMEM169 CRYGN CRABP1 HEATR6 SKA1 ZNF296 SNRPD1 SLC22A15 TMTC1 RSBN1L RARG SRSF3 DNPEP ZNF766 NFATC2 SPDEF COIL CST8 NEMF SETD6 KDM2B ZNF764 SLC38A9 NFATC1 IL13RA1 ZNF821 ZNF107 NFKBIL1 HIPK4 AMHR2 TMEM150A TNKS THAP9 COX6A2 ATP7A LPA COA5 ZNF26 ADAM20 ISM2 CCDC12 NNMT PDGFA ZNF606 MYCBP2 SLC6A4 CABIN1 PRPF39 STAG2 KBTBD8 PROM2 BMP6 CPZ A4GNT TEX13A LRRC37A3 TELO2 ZNF10 PSD4 RNPS1 NAA50 PAFAH1B3 CTDSPL STAT2 DUSP26 FZD1 CYB5D1 CHEK1 FGF22 CLASP2 BZW2 MDC1 SCAMP3 RSU1 GDAP1L1 KCNB2 CHD4 NUP98 NXPE4 BIRC3 CLK2 MICAL3 CCSAP RAF1 DIMT1 H1-5 RBBP5 PHKG1 NTF3 FRAT2 LCOR KPNA6 ZNF227 FOLR3 ANO8 DNTT WSCD2 USP49 ETAA1 SPIN1 ZNF462 CDKN2B KDELR3 CHD3 ZBTB18 ANGPTL3 PRKCSH NLE1 ZNF713 EMSY TMPRSS2 ACTRT2 ASB12 SCGN TRMT9B SETD1B DMAC2L LYZL6 EVI5L LZIC SLC22A2 SPINT1 HK2 PCDHGC4 UTS2R PLIN4 LHFPL2 B3GALT1 CPXM2 FOXN4 PLXND1 HDAC5 HTR3A FGG ARL5B LAMC1 CUX2 PCDHB2 SLTM UBOX5 SLC6A5 ATP13A4 FGFRL1 ADO LGTN IFT38 PCYOX1 BCKDHA ACIN1 MSL1 ZNF486 NELFCD COXFA4L3 GH2 PRSS33 PHLDB1 DVL3 ABCA1 CELA3A SLC20A2 SERP1 LY96 MAP6D1 GNB2 B4GALNT3 STPG4 NAA40 ZNF420 CR2 TAF2 POLR3E LRRTM1 CPXM1 FAP SGF29 HMX1 TXNDC5 UBA1 ARHGAP35 KDM4B CHMP2B THUMPD1 SYNE2 SCG3 ELP4 XPO5 DES KCNH6 PCSK6 MMP11 ADAP1 SNX10 RFX2 MRPS22 DLX3 TANC2 NPRL3 BRF1 FAM50B ELAVL4 OR52A1 LECT2 IL4 PHF21A RPL5 NUAK2 ASB3 DNM2 ZNF177 ZFP30 C1R FYB1 CCNE1 NUP35 POU2F1 LDB1 SOS2 POLQ TRUB1 CIDEB GALP ARMCX4 HPD ZNF816 RAC1 SAMD4B METTL9 YKT6 CRTAP TNFAIP8 PGLS APBB1IP KLK1 DSCAML1 CYP3A4 RBM10 POU2AF2 C6orf15 EPHB3 KCNK15 RBSN CD96 SMPD2 ANKRA2 RBPJL NSD2 FAM168B TMEM119 RHOJ EVL DONSON PTPN5 NRN1 ISG20 DDX42 MED17 WWP2 CLDN10 ZSCAN16 SALL1 GALR3 CXCR5 R3HDML TNXB CEACAM3 MED13 ZCCHC10 C1orf56 FNBP1L KDM3B ZNF23 LAMP2 HMBS C3orf38 CTAG2 SLC2A4RG ATP6V0C VDR TCFL5 ZNF146 JUND CNIH4 KCNJ5 FRMD3 HMGXB4 TMPO FBXO30 SERTAD2 MXRA8 ST6GALNAC2 AMBP RBM15 CD6 TRMT61A FGF3 BTN3A3 KCNAB2 RIPK4 TMEM209 FLT3LG DEFB119 EVPL HNRNPU LY9 ACBD5 FSTL1 SMC2 MTMR12 PIWIL4 GBP3 CCND3 FASTKD2 CD28 TWF2 EXPH5 TNS1 REST REV1 ZNF830 TRIM23 NUCB1 MBD3 AVPR2 TCF4 SAC3D1 ARID4B THRA KLHL3 PGBD1 ITGAV PDHA2 CDK2 RNF138 BUB3 OSTF1 GABRQ MTHFSD JAG2 CRTC2 DAZL IRF2 DENND3 CNGB1 IPO4 CSDC2 EIF3L CFAP410 IL10RB CSNK1D DHTKD1 NHSL3 WFDC2 SHH TLR7 ZNF627 DOCK6 NOX1 ABCC5 KSR1 TASOR RCOR2 CARD19 CYP27B1 CHRM4 TTC4 ZNF559 EVX1 HIC2 LUC7L3 SMARCAD1 TRIM33 PABPC3 LY6D ATG2B CAPS2 OTUD7A POU3F4 EPHA2 ZSCAN26 SMG5 ADCY8 NCLN PHETA1 CCKAR CHRNA2 TRAPPC9 SPATA17 NHLH1 CA6 TCEAL4 UBALD1 CRYBB2 HOXD3 PTK2B SOCS6 SLC7A13 SNORC SACK1A ACHE HCN1 CDC42BPB SMAP2 GTF3C3 NPC1L1 ZSWIM6 DDB1 ITSN2 LRRC4 AIP JAKMIP2 SMARCA2 TARS2 PEX3 DDX46 DHFR2 YBX1 BAHCC1 PSAT1 VAMP5 TMEFF2 LCP2 ZNF512B MARK1 NR6A1 PTPRCAP KDM4A TMPRSS11D NTHL1 SAP30BP SLC1A7 CTNND2 NCAM1 TNC TRIM5 KMT2A NIPA2 AK5 EPAS1 TDRKH FSCN1 ATL2 CNNM4 BRCC3 ZC3H7B ANKHD1 TNPO2 ZNF468 CCDC85B TMEM95 RAB6A PPP4C COL16A1 TGFBRAP1 SIRPG CBX5 ZGRF1 KIF20A OSBPL9 VPS50 SPINK5 JMJD6 ADAMTS13 LDHB PFKFB1 IRX5 PDCD1 TEKTL1 ZNF585A TAOK1 PKN1 GRN EPHA1 RAD17 RUFY1 KIAA0232 TMTC3 LEMD3 ZNF236 ITGA5 OPRL1 IQCF3 H2BC3 MUC2 ADGRG1 PHF20 MAP3K2 RPL24 FBXO46 TGFBI KCNJ16 GIPC3 PRM2 OR11A1 HNF1B PDCD7 STRAP H3C11 PIGR CAPN15 C1orf116 ZNF444 DMRTA2 ZNF292 SRRM2 ICAM4 CRYGA SATB1 TBX10 KRT15 SSTR4 MIEF2 ZMYM5 KIF1B USP7 NCBP1 ZNF629 ARSJ CXCR3 TMEM176B POU6F1 PTGER2 UBN2 LY86 SPINDOC TRIM21 NCOR2 TINAG MEAF6 CCND2 GZMM AIM2 ITCH HECW1 TOGARAM1 GDAP1 EFNA2 MROH2B ARMC3 PTPN22 STX16 WDR19 BPTF MAP3K5 USE1 FGFR4 TOP3B BCLAF1 LHB ZNF197 ADRB1 RGS1 PCDHB9 ANOS1 MACO1 PPP1R8 CDC73 RDH16 SSH1 MAPKAPK5 PPP1CA CD209 TYR TMEM47 TM6SF1 SIN3A SF3B2 CENPF SFTPA1 PGC SIRT4 MMP7 ALB KLHL7 TRMT11 G3BP1 ZNF283 PLOD1 NME6 EPHB1 PTGER1 AEBP1 PSG1 ADGRB1 KRT31 CHRNB2 OAZ2 ARHGAP45 TMEM161A CAT CKB ST7 KCNC2 DNAJC2 RASD1 MCAM TBL2 DPH3 GLRA3 SOX8 JAK3 LIG3 DBF4 HSP90AB1 ATXN2L SYNGAP1 TYRO3 HOXB1 QPCTL MED9 COL9A2 SCYL3 LTB4R2 NEUROD4 F11 DCTD ASCC2 RCOR3 RHPN2 CYP2A7 OSGIN1 RYR1 CSNK1A1 RARB NOP16 SRPK1 FGF21 LRRC17 ATP6V1G1 CHCHD7 TRIM15 SLC6A13 HCN3 NDRG4 DUOX1 CCT6A SREBF2 CASR HYCC2 PTBP1 ATOSA COBLL1 PEX1 CLDN18 MORN4 SULT2B1 XKRX ZNF654 WDR62 TCERG1L UBXN7 STARD10 PTPRE ZNF426 DDX52 SLC38A6 HAND1 ITGA2B GLUD2 PDK1 RAB11FIP1 FADD HDAC11 POLDIP2 CIAO1 GAS1 ICOSLG TRIM49 HIP1 TCOF1 PRPF19 ARID1A RAB40A LIPF GAPDH TTC7A NR0B2 GSTO2 KLHDC9 ZNF100 PDCD5 SLITRK2

Column: 41419_2023_5788_MOESM3_ESM.txt--Unnamed_157
Caption: on five independent GBM expression datasets for all the human TFs [33] (Supplementary Table **S2**)  Supplementary Table S2
Genes (760): CLDN8 ZNF93 IFIT2 SLC25A24 PGLYRP1 CCNI KRABD4 FRAT1 CYP2S1 LCN8 SHOX PPP1CC FGB TRPV2 LRRC3 TOP3B IDH3A PAX5 ADPRHL1 PPP1R15A NEUROD4 MT4 EVPL VMP1 TCF21 CLEC1B ETHE1 PPHLN1 WNT1 NPDC1 RUNX1T1 ADAMTS6 MAP3K4 SGK3 EDAR IFI30 SYF2 E2F4 ALAS2 CYC1 HAUS3 BIN2 EIF5A2 TNFRSF13B ZBTB17 FSCN2 GSTM4 TNNI1 HCN1 P2RX2 TAPT1 ENC1 YLPM1 SLC22A8 BCL2A1 COX5B FCER2 SCD5 NLGN2 ANAPC11 TBX5 VASH1 GPR135 PGC RGL2 GON4L PLB1 MID1 PRR3 AMMECR1L LDB3 TNFAIP1 LRIG1 CEACAM7 MCM3 ZNF189 DOCK7 FANCD2 ADGRB2 GANC SPHK2 ECE1 DOLPP1 ATP6V0A1 SLC18A3 LYPD3 F2 RPL37 SERPINI2 LHX1 KCNC4 SNCA CSN3 RFX2 RARA TRAK1 CRYAA BTN2A2 EHD3 ELANE SUMO1 PIP5K1C SPRY1 CD244 GNAI3 HPF1 GNL2 KIR2DS4 TJP3 FAM110D FAM117B ZNF324B UGT8 LIMCH1 LRPPRC P4HB SLC66A3 FRZB EMSY KCNJ1 CEACAM21 DDX11 FGF6 STK25 PTBP2 SLC7A4 LTB4R2 GPIHBP1 FAM219A RPS6KA4 TOM1 TMEM219 EFCAB7 MGST2 SCNN1D RHOF RAB27B PNPLA6 MOGS NDUFAF4 SOAT1 CRYBB3 CAPS HEYL PIK3R5 SASH3 STXBP4 MUC3B ZDHHC9 CCDC69 LILRA4 SRGAP1 OR1A2 POGZ OR1J2 HGH1 ZNF41 JUP PLAT RASAL2 HNRNPH3 SF3A3 ABTB1 FOXB1 GIPR POLR2F ZNF467 RBM7 WDR6 TIGD1 S1PR2 PXMP4 PCGF1 GKAP1 EBF3 SLC16A3 CEP250 ESRP2 PDE4C MAPK7 ZNF142 SELENOI KHDRBS2 POLRMT PIGG SUPT5H ARID1A ADAMTS15 GTPBP3 MSR1 UCP1 MPP7 NALCN PCBP2 RPS6KA6 TTLL5 BBOX1 CHIA RFTN2 CNR2 PLXNB2 SEC23B TSSC4 PHF2 ESYT2 GSTA3 ZC3HC1 LRRC19 VPS33A PLK1 FNDC8 ZWINT DDX31 CARD14 DIPK2B ELFN2 SMARCD2 NR6A1 SULT2A1 TGM3 DOK4 RRAS ZNF34 NUP133 RAD51AP1 RGS19 HNF4G ZMYND19 PCK2 DDR1 ABCA4 JUND NDFIP1 OSER1 RING1 OBI1 PCDHGC3 SELENOH BUB3 KMT2C ZEB2 HGF HBZ CISD2 RBM12B DRG1 PSMB1 AMPD1 VPS13D MYNN PLEK2 TRIM32 SOX9 SPDEF TMOD3 CACNA1E RTF2 PSMD3 SFT2D2 HOXD13 GPR180 OR7A5 CRACD DNAAF1 ZNF317 SOX4 SYPL1 GRM4 KLK13 RTKN TMEM132A ARMCX1 HES6 CCL13 CDK2 LTBR WDR18 DDX42 KRT17 SSRP1 JDP2 PLK5 CYP2A7 PHACTR3 TMED8 SNAPC3 SCRIB NOX1 SPRY4 TIMP3 ZNF175 TMEM181 WDR3 NOD2 FNDC5 GCM2 NBEA SLC22A6 TSLIG2 MAP2K7 SLC28A2 STAU1 TBC1D31 VIPR1 ITK SLC25A10 PIN1 ANKRD11 AHSP SPACA4 CSF2 CENPO SAG PRXL2C LMX1B ADD1 FMNL2 BRD8 PPP1R18 HSF2BP SECISBP2 CDK5R1 RBFOX2 RAPGEF4 IGFBP3 NEUROD2 SDR9C7 PMFBP1 HYAL1 CDHR2 LGALS14 PCDHB11 SLFN13 MYOF EHD2 ADAM7 SPX USP9X SNAP23 PITX3 ZNF471 PDP2 ZNF491 FMO1 GSTCD YPEL4 ZCCHC17 SLAMF6 COA5 CDC5L S100P ANKRD2 CCNT1 ZNF32 RABL3 PADI3 TIMELESS RAB42 CUEDC2 SPIN3 FRA10AC1 AFF3 CSHL1 AKIRIN1 RAB7A WDR24 PRP4K RAB32 CBX4 PGM5 CCAR1 YTHDF1 KASH5 HS3ST5 EIF3E MST1R RIPPLY3 ADARB2 ACVR2A CNTFR SIRT1 ASB1 ZNF304 CRTAP PLEKHF2 CCNJ CXCL1 SRSF10 EIF2AK1 PITPNB WDR20 SLC6A8 AMN1 CHI3L1 PTPN12 SPATA31E1 EMG1 CTNS KLK15 PRRC2C ABCB11 ANO8 NYX NUDT21 ENAH CCDC93 ZBTB32 SOX21 SLC35F1 PFN1 DMRTA1 CNTROB NMT2 RFX4 LTK CPA2 YWHAQ STAB1 AKAP6 ZNF614 ZNF567 ATOSB PMP22 TMEM121B REV3L BAG5 POLD2 NR1I2 SSX3 NOTCH3 ERP44 TBX6 FANCM ARHGEF10L IDI1 RAD54L2 METRN HFE ZBTB43 MAPKAPK5 ARHGDIB KRT72 GRPEL2 KRT81 CIMIP1 FANCC RO60 NVL LY9 MYO10 TBCB STX11 SNX27 INTS4 SPRY2 GREM1 MT1E COL9A3 VEZF1 HNRNPA3 BIRC3 H3C7 RBP7 KIF3C SACK1H SCAMP1 HHLA1 PABPC3 OVOL2 DIMT1 SPMIP2 LRRN4 CDC42EP1 NFATC1 ZNF320 ZFR SERINC3 HECTD1 AMBP MED19 SLC5A2 EMP3 MOAP1 TULP4 MMP26 ARL6IP5 TMEM266 TYW5 SERPINA4 DTL CIT CPLX2 CTIF HNF4A SMARCAD1 OPRD1 SAT1 MSRB2 TRADD PROX1 UPK3A FBXO46 XPO1 EAPP PIGR SSTR3 GPR17 GPLD1 ZBTB10 PCBD2 C8A CCDC116 ANK1 ZSCAN9 NGF STC2 COXFA4L2 COL10A1 DENND5B TPRG1L HMGB2 BRD4 ZKSCAN2 KHSRP ALDOC SARAF LRWD1 STAT5A PKNOX1 TEF CTF1 DIP2B SMAD5 ZNF256 PA2G4 SIX6 UBE2M AMZ1 MESP2 ZSCAN21 TMEM70 KRT34 NEK1 RIPOR1 VEGFA TRDN LPAR3 ZHX2 ELOVL2 BST2 KIAA0319L ZNF184 TBC1D12 DIO3 ASCC2 ARHGAP12 UBAP2 TUBAL3 ASTL TNRC6B PADI4 ZNF594 PSTPIP1 ACE FAR2 SOCS5 AVL9 SCARF2 PANK1 BLTP3B GDPD2 MICU3 PTPN22 MTRFR POGLUT3 ADAMTS12 NPM3 LILRA5 TOP2B ZNF473 GART CLDN23 SLC26A4 PLG NOS1 SMIM8 FBXL16 EDDM3A PAX8 LKAAEAR1 NUTM1 CHRNA2 WNT7B HOXC8 SPAG4 PRSS58 CRAMP1 ANKZF1 MR1 TTK UBXN6 PID1 DNMT3B CCDC59 DDX39A MVD CELA3B NPHS1 INTS2 SLC2A4RG CALML3 PPT1 CTSL OR10H3 TIGD7 SORBS2 SASH1 CDK7 C16orf78 SLC22A2 RORA MGA FRS2 FZD7 SRSF1 TIMP1 RAPGEF1 MED16 TMEM161B FBXW2 SETD4 TGM6 CNPY3 PRB4 SPO11 NFAT5 MARF1 CCDC18 PRMT5 CROT FOXL1 GEMIN6 COL11A2 ADGRF3 ZNF558 INKA1 NCK1 DCHS2 GPBP1L1 MAP3K9 CCDC82 KCNN3 TFPI ZNF747 NSUN5 HNRNPC THEMIS2 YWHAB MCM7 CRCT1 SCD INTS1 HOMER1 MTERF1 H4C13 KLK10 RBM4 USF2 BUD31 CWC27 MFAP2 STAT2 MAMDC4 SEC61B FGF3 ZNF229 GRK6 ZNF507 ZNF670 CIMAP3 TTBK2 APLP2 DDX52 RPL13 TRIM36 ZCCHC8 ZNF343 XDH KMT2A VWA7 TEX264 DEF8 ZNF529 TTLL9 ZNF439 HPR IL15 CDH1 TMEM25 IRF2BP2 SIGLEC8 MAGEA11 P2RX6 RXRB ZNF804B HNRNPD PLCB1 GNL3L ATG16L2 VGLL4 PASK P2RX1 LMAN2L ZNF430 TCF15 KIF22 TOGARAM1 LGALS2 BCL2L15 TMEM95 ANKLE1 STIM2 POLR1F DDX41 BAG6 THAP10 CNOT6 SARM1 AFF2 RRN3 NCBP3 PTBP1 RAP1GAP2 SLC35A3 KCNIP2 LRCH2 ZNF425 CAV3 SLC41A1 HR SDF2L1 CD180 AARS2 TFF1 CAPN2 ACSF3 MBL2 YTHDC2 CHRND FNTB SHBG TSSK1B ZNF45 HDAC7 ARL5A SSH3 KDM5B COX6A2 MATR3 ZSCAN26

Column: 41419_2023_5788_MOESM3_ESM.txt--Unnamed_158
Caption: on five independent GBM expression datasets for all the human TFs [33] (Supplementary Table **S2**)  Supplementary Table S2
Genes (759): FUT6 STARD8 TDRP LYG1 IQGAP3 ZBTB40 SGO2 BANP NFYB BICDL1 SP8 LIMD2 NUP58 STRN PGM1 STN1 SNRPA1 TMEM86B NF1 ANKRD50 LUZP1 ERGIC3 DDX27 DNAJC24 FBXL6 COL4A5 FA2H ASB12 SMARCA5 SAA4 CRCT1 FEV ADAM20 CTNNA1 LMLN EPS8L1 CD37 CPSF2 FHIP1B HCN3 TMEM116 TPK1 COL19A1 C1QTNF12 MKLN1 TSEN34 GPATCH11 LUC7L2 SENP6 THTPA FAM3A SH2D1A HFE EVI5L RPL12 ARL4C GAS1 NUP43 N4BP2L1 MTFP1 LMTK2 CPNE5 PTMA P2RX2 GNAI1 CDSN RNF31 CACNA1I RUNX1 FOLR3 TAFA2 ZBTB39 MEIS2 BTAF1 ERCC3 HOXB1 YEATS2 PDP2 ZC3H7B NFYA CNNM3 DPEP3 PITPNM3 SGTA TRIP10 DNAAF8 WRN MAST3 EML2 RFC1 CBLN2 SZRD1 MTHFSD RABGAP1L ATP5PB CASR FAM110D MT1F CABP2 CCR9 MC3R LILRA1 ZNHIT1 DPH2 CELF3 ADAMTS9 TNRC6B PPM1M NELFE SPMIP3 DDR1 WNT2 SERPINB3 KLHDC8B TERF2 SASS6 IGF1 ONECUT3 BACH2 ZNF512B GPS1 MAP7D2 DMRTA2 KANSL1 TRIB3 KCNH3 KRT36 SMARCA4 MAP3K3 ESS2 POLA1 TAOK1 PSD4 CLEC1B DIP2A PIGR GCNT2 CD8A PTN DHX30 C4orf46 NEUROG3 GTF2F1 WDR6 CKM ZNF177 MXI1 MARK4 PSG9 KLRC3 ZNF197 CUTA PCOLCE2 AKAP8 MEX3A USP14 SPRR1B KIAA1549 VMP1 TRIM5 KLC4 FBXL18 CIMAP1A ESRRA DOC2B SLC66A1 NEGR1 CYP11B1 DGKB PRDM2 CNOT12 TULP1 FGF21 YBX3 WEE1 CHI3L1 CLEC2B FANCI GPN3 CEMIP2 DLX4 TSLIG2 CTSD NEUROG1 NTHL1 PRPF4 EEF2 ZKSCAN1 PATZ1 SPATA25 RSPH6A MINDY1 KIF2C DNAJC25 DMPK ZNF589 HRK IGF2R RPL22 CCL7 RAB18 MROH2A PHLDA3 ABT1 RNF150 FBXO17 SPMIP5 TFAP2E PASD1 MVK KCNH8 HYAL4 GSK3B PIAS1 CSNK1G1 TNC PPIB HSPA12B BTRC INSL3 NNMT RFC4 LSR PTPRG SULT2A1 SLC25A13 ODF1 PDIA6 TWF1 IFT81 KRT3 MEFV GAL NCDN SH2D3A FNTB SYNGR3 SH3BP5 GNGT2 GNG3 ARPC1A HBE1 TSPAN8 PDS5A CMTM7 FBXL19 CLCN3 BHMT C10orf67 LDAF1 SPATS1 ZNF524 ADAMTS15 TEX11 WDR90 ANKRD11 DNAAF5 CBL IBTK MED17 ZNF33B ZMYM2 SLC22A8 AKIRIN1 NTN3 MCUB NTS TTC19 HNRNPM FDX2 SLC4A8 LILRB3 CFAP100 OGFR PLOD2 DR1 ROR2 DCAF11 NUP42 B4GALT4 GGPS1 SPINK5 CCT8L2 SLC8A3 XKR8 ZMPSTE24 TCF12 PLA2G4F GALM KLHL35 SMCO4 FASN CEP57 C9orf40 DTX3 INSRR SLC2A4RG CFAP210 FBRS NPAS3 GALNT13 CYP4A22 ZNF667 BTG2 ZNF85 SETD5 CREB3L1 SEMA3F FBXO41 CCNT2 NPAS1 ZNF200 RPL27 KREMEN2 SEC61A1 SIRT1 MICA RASSF9 TPSD1 PHF3 TDRD6 RFC5 SCRN1 AFF1 POF1B FYB1 POLR2D CAPZA1 DDX52 KLHDC4 ALDH6A1 POLH TRIM40 BTBD9 SERTAD1 GP2 CDHR1 SNF8 ZBTB7B CXCR6 HCN4 PLOD3 CHKA MED1 NOL9 CYP2A7 SHANK3 CEACAM3 PPCS PPARG IGFBP3 OR10J1 TNFRSF10C HNRNPH3 VDAC3 FASLG MBTD1 COL13A1 SUGP1 ANO8 PIMREG SYN2 SPP1 TCL1A C2orf69 PRRC2C ILF3 FAM120C ADRA1B ANKRD1 TM7SF3 EIF2S2 GEM MMP11 TMEM161A CSTF2T ATP7B MB ANKRD45 TIGD7 MYL2 ZCCHC3 PLSCR1 PPP2R5A BST2 MAZ ELF5 RBPJ STAC2 NAA35 GJB1 ZNF37A SRRM2 PHC3 MMP19 CPN1 SMC4 RSF1 ARHGAP21 CXCL6 SPN KDM5D CNBD2 BAIAP3 NKAIN1 BAZ1B UCN3 AGAP3 OR3A3 RELA TTLL9 ADCYAP1 BORCS6 CST7 POLR3E ZNF285 TIA1 CEP104 UMOD DNASE1L1 RAB11A ATN1 FURIN KISS1R AP1M2 MAP2K5 RHOG ACADSB FZD4 ZBED4 GLT1D1 EDC4 METTL9 ZNF75D KMT2E SUGP2 SOX11 GMPPA PDE4D SNRNP48 RAPGEF5 PCDH10 GCN1 NUP54 WNK3 SPMAP2 ABCF1 HERC5 GFRA4 UBXN7 ZNF582 HSF2BP SPAG1 GRIP1 FGF22 STARD10 PDSS2 C8orf74 RETREG3 APBA3 MYH10 ZNF516 ADAR FNDC8 ZNF627 OR2S2 LXN WAC RDH16 PPP1R10 CA9 INPP4A CAP1 SCRT1 OSTF1 PTCD3 WNT11 OR10C1 USP19 ERCC5 ATP6AP1 MAN1A2 GJA8 TSACC CAMSAP2 DCAF6 TCF4 REG3A HIKESHI NOXO1 KCNC3 CPNE6 OPRL1 ALB FPR3 MT2A CHML LIN7B VPS13C TIGD1 SUDS3 ZNF398 PANX1 NPC2 GNB2 BZW2 CHRM4 PTGDR2 TP73 GNG4 THAP9 PPP3CC PARP16 HOXA6 RER1 NR1I3 ZNF117 BAHCC1 TRIM29 BOD1 PIK3AP1 FAAP20 MARCKSL1 S1PR4 SLC6A13 ALPP CNGB1 LSAMP SNRNP200 VRK1 PARK7 FASTKD2 BPGM ABCA3 CRCP MAP4K5 USP37 ANXA4 NIPA1 FAU CDK16 GUCA2B SPPL2C ZNF571 TFAP4 ZNF641 ZNF232 DDX55 TAPBP NEK9 B3GALT6 PDIA3 PKM MCM3 SLC34A3 UBTF ZKSCAN7 CAPN7 NSMAF LIPT1 GHR PPP1R8 SOS2 STIP1 TECTB FABP6 VEGFA DDX39A IL18 GGT1 TECPR2 BAZ2B STAG2 DEDD PCDHA6 BCL9 SLC6A4 NRL ZNF462 LAMTOR3 CREG1 ZNF397 PLK1 FAM20A THOC2 KLK13 SHC1 TASOR2 NIBAN3 CRTC2 OSCP1 SORBS2 ZNF607 TSC2 SVIL TLX2 KYAT1 RNF149 PCDHGC3 TADA2A INHA H4C7 DDOST KDM4A PARP9 DPH3 AHSG CKAP4 SPATA19 VAX2 SLC37A2 KCNK1 FKBP6 COIL KHDRBS1 CLHC1 CCDC106 VIPR2 ST3GAL6 TRIM11 SLC15A1 MGAT5B SAC3D1 GPR20 SAPCD2 CDH10 TMPRSS6 LARP7 DCPS PPP6R1 RAB5B LRRC3 RNF113A SLC12A9 FOXC2 ATP5F1B ISG20 KHDRBS2 BORCS7 MARCKS MAT1A DNAJB2 CEP76 ZNF439 ANKRD13D SYNGR1 CAMTA1 FBXL20 CRIP2 OFD1 ARHGEF10L MKRN1 KDELR1 SUCNR1 BARHL2 JOSD2 KIF3A PDCD1 IFNGR2 GMEB1 DUOXA2 KLK11 TRIM15 MSL1 CREB1 ALDH3B2 HPN NCR2 IL1A PRSS22 ZNF112 KNOP1 ZNF180 SHCBP1L C6orf52 ZFP69B POM121 TPPP LPAR4 RBM3 IRF2BP2 MSRB2 ZSCAN18 LGI2 ARHGAP9 CCND2 CDHR5 POP4 ZNF280A NOX1 CHSY1 MASP2 SPSB3 VPS33B LAMP2 ZNF512 INHBC ZCCHC8 MRPL42 HES1 COQ2 P2RX6 ISL2 GLRB SLCO5A1 RALGPS2 GJB3 NUP62 OXER1 SYNGAP1 KCTD11 MYH6 MTIF2 ANXA1 NKRF PCDHA5 NCR1 MPP3 GOLGA7 NCLN FGF18 LTK METTL13 ZFYVE16 PKP3 NDUFS7 GRWD1 ADPRM SHC3 ZNF101 MAP2K7 CIZ1 APOA1 MNX1 CYFIP2 VKORC1 PTOV1 MSS51 WDR4 UBAP2L TGFBI PHLPP1 IL17RA YTHDC1 RNF10 ERG TTC22 COX10 ABCC2 DEFB132 FLRT1 BFAR SPRY2 RFXANK NOS1AP NSUN7 PAN3 SYCP1 TBC1D10B

Column: 41419_2023_5788_MOESM3_ESM.txt--Unnamed_159
Caption: on five independent GBM expression datasets for all the human TFs [33] (Supplementary Table **S2**)  Supplementary Table S2
Genes (750): TEX264 NR6A1 RSL24D1 ZNF439 MMUT KCNK3 KLF13 TSNARE1 SFT2D2 GPSM2 FOXN3 CORO1C FBXL5 ASNSD1 ARID1A SUPT3H ZNF711 F11 SNRNP70 EEIG1 IGBP1 POLE3 DNAAF8 RTKN PRPS1L1 SV2B PRAF2 CSF2 HPSE2 SUSD4 TOMM20 PRSS55 PTPA CA12 SCRT2 EVPL DNAJC1 TRAPPC9 PDK1 TTC39A TJP3 TRAM1L1 SEC61A1 KCNC4 RABGAP1 CASP4 DKK4 TEF ENKD1 C10orf62 ELK4 LAPTM5 FZD3 KRAS STON1 TENT4A PAX4 SDC2 CAMTA1 SERP2 EZH2 MCM3AP HOXC10 VIPR2 CHMP4B FUCA2 RAB11FIP2 MAP3K14 CIRBP RBM25 ZKSCAN7 PDLIM5 EMC4 NDUFB11 NAP1L4 PRELID3A RUNX1 HCN3 KIAA0586 TGIF2 ALMS1 DCSTAMP NOP14 DLL1 B3GNT8 ZNF614 CIMIP2C TAL1 SIAH1 DLX4 HDAC6 ERH KCNH4 TRIM56 POLD1 NECTIN2 GOLGA4 NFIB HGF RNF144A AP1M1 EIF1B CCNL1 YTHDF3 CACNG5 SRRT FBXL12 GJB5 NUP107 SLC41A1 MC2R IFT25 PAOX TAP2 IDH3G SERPING1 CAST PTGIR TNFAIP2 FOXD1 MESP2 ASPG RRAGD ZNF589 RGS6 ATMIN GMNN TBL2 C14orf180 PLXNC1 GLB1L3 HSPBP1 CDIP1 NTRK1 PCGF3 CATSPERG SYNDIG1 GFM1 ZNF142 IFI44 TXNDC11 BACH2 UTP20 COQ8B MRPS18A TNNI3 PCYT1B CRHR1 DGKD CREBBP NKAIN1 ITGB3 FETUB AGTR1 IP6K2 RBM15 ADCK5 RBM6 MPL DPT ZNF605 PRKCE LGALS1 MAP4K2 MTX2 LCN1 SSTR3 RNF151 ZNF555 ZNF551 SLC6A5 IFIH1 CHRNB2 WDR6 LMBR1L MT1G VAMP3 DPP9 SPEF1 KLK2 ID4 LY96 GART FUT6 OR7A10 AQP6 WDR73 ZNF136 ELP1 CHCHD4 NUP160 PRRX1 NEUROG2 MAMDC4 PIK3IP1 ZNF276 SGPL1 ILF3 PLVAP ALPP GAR1 ZNF562 SATB2 SPRR1B ARHGAP26 PRPS1 LRIT1 VAMP4 DEPDC1B TMEM143 PIAS4 PLA2G7 NMU ZNF112 LAD1 CD226 ALG3 SDE2 PDP2 GAL VSIG2 MIDN TMEM39B ANKRD2 PHF21B PTMS KMT2A GOT2 NEMF MED25 NLGN2 BAG4 GLYATL2 ACVR2A FGL1 XPO7 DAP ZNF835 FUNDC2 CNOT6 UBA6 CAMSAP3 ZSCAN20 E2F2 KIR2DS4 TOPBP1 CPNE9 MS4A2 POLG2 ZSCAN16 LRRC37B ATXN2L STRADA ING1 PTPRF DBI TMEM252 CSNK1G1 ARFGAP1 IRAK2 CTR9 USF2 EXOC4 CHRDL2 CAV3 PKP3 DNAAF5 ZNF146 RGS9 FOXB1 HAAO CEP95 PILRB BRWD3 MTHFD1 ANKMY1 PKN2 CDK5RAP1 NUB1 SOX11 MAP2K1 FSD1L GRINA GAD1 CDC42BPG SEMA6B PRPF38A DMRTA2 FAM13C NFIC USP37 FOXL1 IGFBP2 CHRNA4 NPC2 ZDHHC5 TMEM45B SOX15 XRRA1 ZNF75D CDCA4 ZNF274 ZDHHC24 GTF2E2 IFNAR2 GPR82 TOE1 ZNF141 CAMK2D LIMK1 PHF7 PAPSS1 USP6NL TFEB CREBZF EFNA2 KLF12 LRRC42 CFAP91 SPIN1 TGFBI FICD PIWIL2 E4F1 PAK4 ZNF500 CD1B ATP6V1C2 EPB41L4A SLC26A11 ITGB8 ZNF253 CEP57 UTS2R KLHDC3 GINS3 SPTLC1 NRBP1 SRGAP3 TGM2 DEXI NAT14 UPK3A JADE2 B3GALNT1 FREM3 FBXW10B MPLKIP ICAM4 OPRM1 RFX7 SPSB3 FGFR1 STMN1 LY6E PHC3 NECAB3 KIF3A SLC15A3 FERD3L ZNF491 ZNF160 ALDOB CD109 ECE1 USP10 RPAIN ACTL6A RCBTB2 KBTBD4 RPL30 SH2D5 DNAH3 KLK4 MATK PLP2 ZNF426 TRIM10 CCDC149 CCT8 MAGEH1 ZBTB2 ANG GPR68 FOXO3 MAFB TBL1XR1 EIF3G CFTR OCRL MAL2 MRPS5 SPDEF REV3L HBZ GAB4 CEACAM7 SPHKAP COL15A1 THRA CRTC2 DEFA6 BGN MYH9 GPR45 PLXNB1 MTREX UBAP2L GLYCTK UST MUC20 S100A5 PRKAG3 ADGRG5 TACSTD2 GSTCD RIPPLY2 DNAAF3 GUCY2F OBP2A BCL3 NGLY1 ZNF611 SLC30A2 USE1 PEG3 COQ8A HOXB9 ZNF595 HES6 WDR74 CMTM6 ZFP30 PLAU NUP153 ITGA2B METTL5 TMCO4 ITGAM FGF16 MTMR9 TIMELESS NCOR2 AKAP8 CHGB COLEC12 PTN KMT5B ARRDC2 HCRT WDR20 THOC2 ADGRL2 CACNG1 FNDC8 CYP17A1 CD81 NR5A1 FUT2 CFAP74 MRNIP CCL20 ZBTB6 TTC7B MYCN SEC24A GPR34 PLEC DLX6 KLHL29 CRHR2 SERTAD1 TBX15 CEP164 AGFG2 CRTAC1 TEC C20orf204 SH3BP2 HECTD3 SOX12 ATP13A5 INPP4A LAMC2 ZNF573 PHYHIPL PIAS2 MTCH1 CP DNAJC4 OXCT2 TAF2 OARD1 CBARP EBNA1BP2 NCAPH2 DIP2C ZBTB21 PQBP1 ARHGEF12 GML FIP1L1 CABP2 CYBC1 PKP1 KIF1B AP2A1 NSDHL OR1A2 NACC2 TRAM1 TRIM50 ZNF479 TAS2R1 NUP58 NPHS2 IRF5 MRPS26 RNF19B WNK1 NADK2 CTDP1 ZFP36L2 SLCO5A1 NPEPPS HHLA1 SCRIB NARF HTR4 MFNG PCDH1 GDF15 SMAP1 ZNF547 POLR1H ZNF304 SPDL1 ERLIN1 CDAN1 RINT1 NCR2 QSOX2 IL33R CDCA8 ZCCHC4 LRRC34 LRATD1 MKS1 PTHLH SPINK5 ACSBG2 PRDM11 BST2 TMEM151A PARP11 ACTR8 POLE2 ENTPD3 WNT8B ZC3H12B EFCAB7 GUCA2B SCRT1 TAF4 XPR1 MUC3B NEO1 ZWINT PRPF8 AURKC TGOLN2 CLEC16A ZFYVE26 PATE1 KLK3 SPEM2 IGSF1 CCDC78 CLPTM1 NR4A1 TIGD2 UNKL MYH14 DEPP1 NKX2-5 GALM SETD6 FBXO24 PRPSAP2 E2F1 ELF3 H4C13 HDGF ALG2 PCGF2 MEOX1 FGFRL1 SLC35A2 FOXN2 MADD SULT2A1 G0S2 ADM2 FGF23 TRPM2 TGS1 RUNDC3A LIN28A NELFA GZMM CBX2 ASXL3 PLAAT2 BMP8B LYG1 PHTF2 PHOX2B PSG3 VENTX MUC17 ZNF77 VPS54 TLR10 RBPJ HAPSTR1 OR1F1 TMEM243 DKK3 SSBP4 CAV2 XPA EPB42 ADAMTS12 PFAS UBN2 FGD1 SCGB1D1 SCNN1D GLP2R LILRB5 EXOC7 CNTN1 ZNF532 ZSCAN2 CD53 NECTIN1 C2orf42 NPHP1 TRIP6 SLTM CLEC4M MEGF6 TES ODF4 C5orf47 ZFP37 OXER1 VGLL1 PLCH1 LHB RGL3 TSPOAP1 KRT36 HNRNPA0 CDC50B PRIMPOL CRH NCK1 SNAPC4 NPAS3 EMSY ZNF385B FGF12 SH2B3 KLK14 IKBKB LRRC8A ARID4A OR51B5 CLK3 AMN CCR1 ZNF200 TNFRSF25 NIF3L1 VEGFB SIGLEC6 CD3G AXIN2 CEP170 IL4 SMAD6 PRAME KCNMB2 SHLD1 HACL2 GRPEL2 SORBS3 TMEM160 NAIF1 RSAD1 P4HA1 MSR1 MFSD2A FCGR1A USP13 KLC4 DLG5 SURF2 PLIN4 SLC13A2 GDAP1 CIZ1 VPS37A CLDN4 OTUD6B TRPV5 CDK6 SLAMF7 ANXA2 PKP2 PITPNB MOB1A NFATC3 PRRG3 FAF1 CSTA AHCYL1 VAV3 PUM2 SPIB COPA EDRF1 ORC6 RFXAP ASB13 JAKMIP3 FCN3 TLN2 HIKESHI GAMT TMEM100 ADGRB2 TANGO2 DPH5 CDH23 ALG13 SPMIP5 NSUN7 SUFU

Column: 41419_2023_5788_MOESM3_ESM.txt--Unnamed_160
Caption: on five independent GBM expression datasets for all the human TFs [33] (Supplementary Table **S2**)  Supplementary Table S2
Genes (747): SYCN PXDN MFAP4 CHTOP CEP290 MIS12 KIF11 WBP11 KRT76 TFEB ZNF233 LECT2 KLF13 AMBN AGAP3 PTPN23 ARHGAP30 TGFBI C1QA FAM78A PSMC3 CYP2A13 PEX12 SCYL3 DCAF12 CNBD1 ZNF700 RNF39 KCNH1 OTC TTC33 SPRR3 CYP2R1 UCN3 SLC39A6 CBLN1 GID8 UBQLN3 PROP1 BEND5 DUOX2 GP1BA CKB SDF2L1 STBD1 ALDH6A1 EHMT1 EVL JUND SF3A2 PRKCSH TIAL1 PLA2G12A EXOSC7 CEACAM21 DNER H1-1 AFF2 PKNOX1 PKP3 TLR2 FAM50A C8orf74 FCER1G ZC3H18 DCHS1 C19orf44 ZNF678 HIC2 MUC15 BLK HEXB OR2C1 KRT4 TMEM116 DRD5 IRF2BP1 RAD21 C1QTNF1 PDHA2 SSTR5 TFR2 UNC119 VPS26A THBD RER1 PLPBP ERCC6 MGST2 SMC5 CAPN15 APOC4 CLIC5 CECR2 MRPL4 NCR3 KRT9 TTI1 ITGB5 KRT2 HSD17B1 SYTL4 NMD3 SP2 ING3 SERPINC1 FNIP1 HCFC2 ARFGEF1 AJAP1 CC2D1A SET GHSR CAST UBA7 MEGF8 CFAP157 PCDHGA1 RASSF7 NCKAP1L VPS4B RUFY3 FRMD8 NECAB3 PDRG1 VKORC1 PGBDF ADCK5 CHRM2 PLEK TBC1D24 CRYAA NOX4 C1orf105 COBL DNAI2 PCDHB1 STT3A KLHDC2 POLR3E GLS2 CRMP1 ZNF319 BRD3 TNS1 GTPBP4 KNCN TNFRSF10C CPNE9 SLC25A29 ZNF174 FAM181A OSBPL7 CEP250 NPY2R SPMIP4 IL1B FAM193A SERBP1 ZBTB20 EPHA5 TMPRSS4 SLC5A11 CPSF6 PDCD11 PZP GK2 DBF4 OR2H2 ZNF177 TMEM89 EFNB1 HIC1 HLA-DOA VEZF1 DND1 CRHR1 TOM1L2 TRAPPC9 AVP DNMT3A GPHA2 SAMD1 DDC LRRC46 NID1 CNOT8 DUSP12 COQ3 CACTIN TMEM59L FAM217A TMED1 MDH1B LCN8 ZNF596 HECTD3 RIPPLY2 ABCA3 UPF3B ARSG UGT1A6 EID1 CFAP69 SSR1 GPR85 METTL6 KIF19 RAB11FIP2 TMEM109 LTA TLCD3B TNPO1 PAIP1 CDHR5 ZNF428 TNFSF8 AGXT SLC22A7 ZSCAN32 CSGALNACT2 TCEAL1 CMPK1 SMIM29 GATAD1 SUGP1 HEATR1 SERPINA4 MATR3 YWHAB TUBGCP2 LBX1 UBE2R2 EED KLK1 LONP1 AKT2 CCT6A FCN1 HSD17B14 ZNF354A HAUS3 HAT1 ZNF426 CDX2 DECR1 PRKDC HASPIN KIF9 SNX19 LCN1 USP13 POGK EIF2A SNX33 PKLR DDX46 CHRNA4 MAST3 CRX PTBP1 PIMREG METTL16 ADAM28 ARHGAP21 SMARCA4 AMPD3 SERTAD3 DNAH3 ARHGEF10L SHC2 SLC25A25 ZNF112 CAMTA2 CPT2 TGM2 CAVIN1 GAB4 PRSS55 RBMX2 ANKRD13B FCHSD1 ATP2A3 INO80 NEMP1 LHB GOLGB1 CHGB COLQ TRIM29 C11orf42 MS4A6A CBARP CNNM3 NDUFS7 ATAT1 DGKQ ITGAM ILRUN MAP6 CDKL3 ZNF224 SEMG2 THOC7 HCRT SRGAP2C MKS1 RAMAC COX5A SUPT4H1 UBA1 TTC27 PRKACG KRTAP5-9 AKAP8 POLD1 MCMBP ZFYVE16 FAM110D VTN IGF2R TGDS CGGBP1 AVPR1A KCNN1 CHGA ZNF337 STAP2 CABIN1 H1-3 SLC7A9 PDX1 INIP ZDHHC19 ILF3 NEK10 ZNF561 GTPBP8 AEBP1 RAB4B P2RY1 ELOVL7 PTPN4 CARMIL2 LGALS2 SLC22A6 CPD PTH1R ZNF830 PATE1 HES2 PDPK1 GFER ARID5B LGALS13 ZCCHC4 SSTR1 DHX34 WDR89 POLR2A CHRND ALG2 STX16 TPT1 PPP3CC ADCYAP1 SRRM1 IDS LYZ SPR NPC2 ARNT AP3M2 EVA1B RHEB CTNND1 FANCE DIPK1B BEX4 ZNF45 UCKL1 ODAD1 RYR1 FKBP8 SLC17A9 MIMS2 TNNI3 TUBGCP4 RREB1 HES6 MST1R EFNA3 RABGAP1L RARB UBIAD1 TEX11 SCAND3 CHERP ACTR1A DPH7 EPB41L3 HOXA11 ERMAP RAB34 DDX41 FGD2 UNC93B1 ARAF FBXL12 ZFP30 FOXI1 NFAT5 WFDC9 COL28A1 RUNX1T1 PEX1 INTS5 POLG ARHGEF16 SKA2 MYCN SULT4A1 LRRC37B ZNF629 HTR1B SLC31A2 ZNF789 ONECUT2 FANCM TMEM39A GHITM HOXA6 PML BARD1 ZNF507 HOXB3 IFIT5 FCRL2 PGM2L1 CEP55 WARS2 DCP2 SPPL2B HERPUD1 FOXC2 PRG3 CDSN ZNF44 FGFBP1 ZFP1 CPAP CDH13 ASXL1 TPRKB ELOC CDK14 MAP3K3 SYT15 DGKZ OGFOD2 SPX MYH9 KHDC4 C10orf62 SLC39A2 ANKRD24 VMA21 MED31 PCBP2 BLM ZNF567 IL15 RC3H2 GON4L NUFIP1 IL36A RFC1 ADPRS PLEKHG5 UBE2I ZFR FOXD1 ZNF180 CACUL1 PSMD8 PCGF2 NLE1 SLC7A4 GPX2 LIMA1 C17orf100 HIPK3 MC1R TRIM31 RBM5 ZMIZ1 SHFL SOX12 CBX8 ANXA13 TAFA2 GDF11 TTC14 TMPRSS11D CRNN FMC1 CTSC BCAN TNS2 H2BC5 SLC17A8 METRNL EPHA1 VWA3A KAT2A TOP2B LAMA4 QSER1 SRPRA RNF5 KCTD16 NFRKB TMEM150A P2RX1 WDCP MYCBP2 TUG1 TAAR2 HCN4 ACAN CDK2 SMTNL1 WASHC5 TPPP HNRNPA1 CHRNB2 MAFA SLC25A6 ANKRD50 CSMD2 YWHAE EHBP1L1 ANXA2 BEND3 SLC25A30 VPS52 ZNF160 ZNF93 CSF3 CALML5 FGF23 HIVEP3 GRK6 RILPL2 PAPPA2 SCN4A NEDD4L MT3 ZNF211 BCL2L11 GSK3B PFKFB1 NCAM1 INTS2 ZNF559 ARHGAP6 PPP1R12C OGG1 NR1I2 ZNF624 NAA35 CBLB LRRC20 FKBP6 NSD2 APOA1 THAP12 KAT7 SLC25A19 RIMS4 TMCO4 MAP4K5 SARDH TLR3 KTN1 MFGE8 TRIM4 CCT8L2 RCAN3 EPHB3 MUC3B TSNARE1 DNAAF5 PIAS4 ACKR1 HECTD1 CNTD1 FAM111B TEX13A EPHX1 OR51M1 UGP2 CYP1B1 GOPC TRIM25 GATD3 MGAT5 PER2 UBN2 BTBD7 ZNF667 KLK5 SLC75A1 LGALS8 NUTM1 DNAI4 ZFP28 ZNF682 IGFBP3 ASAP3 NRG2 CASP3 MDM2 CEACAM19 HNRNPH3 CCNJ ISM2 SP4 TADA2A SAP30 ALKBH5 S100PBP CASP8AP2 TNK2 GGA3 ICA1L CP RB1CC1 FMR1 CSTB UTP20 TOX4 PHKG2 SEH1L TRIML2 KIAA0408 CALCOCO1 RPL13 HOPX RIBC2 EXOC3 TARDBP DEFB118 ZNF10 VAPA TFAP4 NTAN1 CARD14 LILRB3 ITGA3 NSUN3 LSR CNTNAP2 TLX2 CRHR2 TPGS2 SREK1 FXYD7 FUT7 PTGER3 MYOD1 NR2F1 GPATCH3 HTR3C NOL11 RXRG HMG20A CLDN19 MISO1 DDOST LGALS1 CDCA8 ARK2C JADE1 KLRD1 VAX2 FA2H KRT23 TEAD4 IL7 MNS1 ARPC5 SPATS2 MAP1A PRDM11 GJA4 KLHL22 AMMECR1L HAND1 PANK3 MMP20 PTPRS SV2A PPIL1 TADA1 MAML1 BBOX1 NMB ZNF84 HFE CYP27A1 TOP1 RBPJ SGSM2 SRSF1 DOCK7 BMPR2 B3GNT4 ZNF680 CDH20 KPNA5 LIM2 MED13L YPEL4 DMBT1 TCF4 MAK16 TNFSF13B MEIOB PRG2 CBX1 TAF8 PDK3 CST3 GAK ZNF594 IL36G RAP2A C5AR2 ELMOD2 ADH1C NUPR1 ZNF419 RIN1 PRSS22 NDUFA8 DCTPP1
